Source: Rummagene, which extracts columns of genes from supplementary tables. Genes are given as human symbols even where the study used another organism, and not in the table's order.

Genes (17): IL1RAP, PERP, SLC4A4, CACNA1D, PTPRD, EMCN, CADPS2, PGM5, IL2RA, RAB31, ANK3, GEM, IGF1R, KCNK5, DPP4, CDH2, CNTN1
Column: oncotarget-04-715.nxml--Gene_Symbol
Caption: CD34+CD38−ALDHhigh cell populations of CML and normal samples (FDR = 0.05, |log2(Fold Change)| > **1**  Plasma Membrane-Associated Genes that are Differentially Expressed in CML versus Normal Stem CellsDPP4IL2RARAB31PTPRDCACNA1DIL1RAPSLC4A4KCNK5CADPS2GEMANK3PGM5IGF1REMCNCNTN1PERPCDH2

Paper: PMC3742832
